Paper: PMC6700477
Gene lists read by software from the paper's tables and supplementary files (Rummagene). Names were converted to human gene symbols, whatever the organism studied; row order is not kept.

Column: mmc1.docx-0-Primers_used_for_qRT-PCR
Caption: with an ABI 7900 Sequence Detector. Sequences of the primers used are shown in **Supplementary Table 1**  Supplementary table 1Primers used for qRT-PCR
Genes (10): BMP4 CDX1 GAPDH GLI1 KLF5 MUC2 PTCH1 SHH SOX9 VIL1
